Paper: PMC9669684
Gene lists read by software from the paper's tables and supplementary files (Rummagene). Names were converted to human gene symbols, whatever the organism studied; row order is not kept.

Column: sj-xlsx-2-cix-10.1177_11769351221135141.xlsx-CESC-ENSG
Caption: sj-xlsx-2-cix-10.1177_11769351221135141 – Supplemental material for A transcriptome-Based Deep Neural Network Classifier for Identifying the Site of Origin in Mucinous Cancer  Click here for additional data file
Genes (96): TMEM40, FOXL2, PRSS1, GPR87, SYCP2, UGT1A7, RNF186, MOGAT3, SERPINB10, PROM1, CPA4, S100A7A, WNT3A, SHOC1, TMPRSS11A, CDX2, HNF4A, CLCA2, FOXA2, KRT5, C6, ANXA13, IL36G, BTNL3, LGALS4, CYP24A1, HNF1A, LYPD3, PCK1, SOX15, SACK1C, LGR5, KRT4, SPRR2D, NRG3, CHGA, KPRP, REG4, SLC34A1, TMPRSS11E, TSPAN8, S100A8, MRGPRX3, APOBEC1, IVL, GJB1, CASP14, IRX4, PADI3, FAM25G, DDC, IL20, CHST5, OTC, FAT2, RPS4Y1, GAL3ST1, PPP1R1B, KRT6B, PGC, FKBP6, CFTR, LY6D, EIF1AY, SERPINB5, LGALS7, REG1B, CALML3, CLRN3, PLA2G2A, SPRR3, CLDN3, LYLDT1, SACK1A, GATA4, SDR9C7, SST, EPGN, CST1, SHISA3, KRT15, GBP6, SERPINB11, UCN2, ZFR2, IHH, MGAM2, SLC17A4, UGT2A3, PRAP1, SPRR1A, IFNE, CRNN, PTPRZ1, FOXD1, SOX21

Column: sj-xlsx-2-cix-10.1177_11769351221135141.xlsx-COAD-ENSG
Genes (95): C5orf52, REG4, MYO1A, CCDC160, KLK5, GUCY2C, AMELX, TFF1, PRAP1, ATOH1, CFTR, MYO7B, CA1, CDHR1, SUSD4, GPR15LG, CCNA1, MOGAT3, HOXC5, MUC3A, RNF186, DEFA6, FUT6, IYD, EFNA2, SHD, TUBAL3, REG1B, VGLL1, SOX21, EIF1AY, UGT2A3, GPX2, NXPE2, FABP2, SCGB3A1, EVX1, NUPR2, LEFTY1, KLK15, CCDC175, DDC, KRT5, CYP2B6, SLC51B, SLC17A4, GPR87, MUC12, ATP10B, HSD3B1, LGALS4, APOBEC1, SHH, MGAM2, BTNL3, CFAP221, NHERF4, MUC16, DPEP1, CDX2, IHH, HOXB13, MEP1A, SLC34A2, CHP2, L1TD1, ISX, ALDOB, CLCA1, LYPD2, CLPSL1, TSPAN8, PPP1R14D, CEACAM5, NXPE4, HNF4A, AQP5, RPS4Y1, NOX1, ITLN1, SULT1B1, EREG, UPK1B, GLRA2, GPA33, PDX1, FAM181A, HNF1A, CLRN3, PRSS3, MUC2, BNIP5, LRIT2, TBX10, NXPE1

Column: sj-xlsx-2-cix-10.1177_11769351221135141.xlsx-PAAD-ENSG
Genes (96): C6, FGA, NR1H4, UGT2A3, ALDOB, CTRB1, PAH, INS, C8B, DDX3Y, H3C12, EIF1AY, MMP7, FAM181A, BAAT, MYT1L, SOX10, GATA4, NKX2-2, COMP, APOBEC1, G6PC2, SLC17A4, F5, TFF1, CST2, TMEM132D, ABCC8, SCTR, LGALS4, SCGN, PRSS1, MUC6, MUCL3, PRSS3, CENPVL1, PKHD1, LRRC26, MEI4, ST8SIA3, REG1B, SLC7A14, SFRP2, SLC4A4, SFTA2, TTR, SERPINA6, GAL3ST2, HNF4A, BNIP5, HABP2, GPR15LG, SST, FXYD6-FXYD2, REG4, GPX2, A4GNT, LRRTM3, BMP5, MIA, CGB5, ODAM, PDX1, PGC, SPRR3, CALML3, CYP2C9, CELA3A, SHISAL2B, CELA2B, TSPAN8, HSD17B2, RPS4Y1, CDH19, DUOXA2, NRG3, H1-5, LHFPL4, CELA2A, DLK1, NOL4, APOD, ADCYAP1, GLP1R, PNLIPRP1, GCG, CGB8, GPR119, PNLIP, COL10A1, ARL14, MUC5AC, ACTL8, CHGA, ONECUT3, RAB3C

Column: sj-xlsx-2-cix-10.1177_11769351221135141.xlsx-STAD-ENSG
Genes (90): MUC16, DDX3Y, DDC, PDX1, LRRC26, EIF1AY, KRT5, PGC, TFF1, GREM1, FOXL2, RNF186, MUC6, FUT9, IYD, DYDC2, REG4, NUPR2, MT3, MYO1A, APOBEC1, CYP2C9, ONECUT3, PLA2G2A, AGR2, AMY1B, DLX3, EFNA2, FAM181A, SCGB1D1, CEACAM18, HABP2, KLK5, CCNA1, UGT2A3, BTNL3, CDX2, MEP1A, MOGAT3, UGT1A6, HNF4A, WFDC2, ALDOB, ODAM, A4GNT, CEMP1, TTR, HTR1B, GPX2, LGALS4, GPR15LG, PWWP3B, CEACAM5, HSD17B2, COL26A1, CRABP2, TSPAN8, IHH, HNF1A, CAPSL, UGT1A1, USP9Y, CDHR1, GATA4, FAT2, OXGR1, STAC2, MUC3A, MUCL3, SULT1B1, DAPL1, RPS4Y1, CLRN3, TRIM31, SPMIP11, PSAPL1, NLGN4Y, PPP1R14C, PRSS3, BNIP5, ARL14, MB, STMND1, ZBBX, HOXC11, GUCY2C, CYP2B6, AMY1C, MUC5AC, MGAM2

Column: sj-xlsx-2-cix-10.1177_11769351221135141.xlsx-UCEC-ENSG
Genes (94): ATP10B, PON3, EIF1AY, DDX3Y, PNPLA5, ITLN1, MUC3A, DUOXA2, TGM7, CYP4F12, BNIP5, USP9Y, ESR1, TFF1, DNAAF6, CFAP77, MGAM2, C4orf54, BTNL3, DDC, SOX17, ZBBX, ROPN1L, PRSS3, CWH43, CHP2, GPX2, SERPINB5, APOBEC1, LGALS4, GATA4, RIMS4, FOXD1, DLX5, PDX1, CEACAM5, MORN5, REG4, CFAP276, GUCY2C, WFDC6, GPA33, DCAF12L1, SLC17A4, ALDOB, NPY4R, KRT6B, SCNN1G, AGTR2, ABHD16B, CYP2S1, PAX2, GSTA3, SULT1B1, SALL1, CFAP47, HNF4A, MOGAT3, DNAH9, PPP1R42, CDX2, SLC35D3, REG1B, SRARP, WFDC2, PGC, SLC34A2, COL10A1, CLCA1, MYOC, VSNL1, CCDC160, ECEL1, AMY1C, ARL14, CCNA1, RPS4Y1, CAPSL, MUCL3, PYY, DYDC2, FAM181A, MYO1A, PGR, EFNA2, FOXL2, TTC29, UGT2A3, MEP1A, PLA2G2A, UGT1A1, ORM2, COL26A1, MUC16

Column: sj-xlsx-2-cix-10.1177_11769351221135141.xlsx-UCS-ENSG
Genes (69): COL26A1, SOX11, WFIKKN2, LIN28B, RPS4Y1, CST1, SLC1A6, ACTN3, FBN2, GPX2, DLX5, REG4, PCDH10, LBX1, BCL2L14, MYO1A, AGTR2, MYMK, LGI1, TRIM31, PAGE2, PON3, SELENOV, TFF1, GJB1, ACTA1, CDH12, BMP5, CACNA1G, ATP10B, LIPM, LGALS4, IGF2, MGAM2, PRSS56, SERPINB5, RTL1, TNNT3, HOXB13, BNIP5, DMRT2, MYOD1, CYTL1, ARHGAP36, OTOS, APOBEC1, ACTN2, MS4A1, RIMS4, NKAIN1, C9orf152, GSG1L, MYL7, SGCG, COL10A1, DLK1, PTK6, FUT6, EMILIN3, TCEAL5, GJB4, KPNA7, ARL14, PAX2, GLOD5, CEACAM5, LRRC26, CYP4F12, CHRND

Column: sj-xlsx-2-cix-10.1177_11769351221135141.xlsx-OV-ENSG
Genes (95): SPRR3, DCAF12L1, REG4, REG1B, AKR1B10, MNX1, RNF186, TSPAN8, SHH, MOGAT3, DDX3Y, SST, GPA33, CAPSL, XAGE2, MUC2, HSD17B2, S100A1, ARL14, MYO1A, CYP4B1, CYP2B6, HOXC11, UGT1A1, CLRN3, COL17A1, RPS4Y1, TRIM31, ALDOB, UPK1B, TTR, ZSCAN1, PRSS3, FAM181A, MUC5AC, DAPL1, KLK6, DUOXA2, LYPD1, CCNA1, BNIP5, CHODL, MMP3, CEACAM5, GABRG3, TFF1, OBP2B, MEP1A, THRSP, RIMS4, GPX2, LGALS4, AMY1C, SLC34A2, ODAM, PNOC, FEZF1, TMEM132C, SCGN, DYDC2, HOXB13, FUT6, FGA, TMEFF1, UGT1A6, PPP1R42, LYPD2, IYD, HNF4A, NUPR2, AMY1A, CACNA1B, PDYN, CDX2, HNF1A, PGC, GUCY2C, VGLL1, KLK5, MUC16, CYP2C9, ADCY8, CFAP95, APOBEC1, AMY1B, PDX1, IHH, BPIFB3, AGR2, SPRR2D, UGT2A3, EIF1AY, SCGB1D1, SULT1B1, SOX17
